Paper: PMC7825813
Gene lists read by software from the paper's tables and supplementary files (Rummagene). Names were converted to human gene symbols, whatever the organism studied; row order is not kept.

Column: cancers-13-00188.nxml--Sirtuin
Caption: age-related maladies, and cancer [168,196,197,198,199,200]. In cancers, SIRTs exert tumorigenic/tumor-promoting and tumor suppressor effects (**Table 5**)  SIRTs and cancer: Localization, enzymatic activity, targets, and roles in various cancersSIRT1SIRT2SIRT3SIRT4SIRT5SIRT6SIRT7
Genes (7): SIRT2, SIRT7, SIRT4, SIRT1, SIRT6, SIRT3, SIRT5
